Paper: PMC12072406
Gene lists read by software from the paper's tables and supplementary files (Rummagene). Names were converted to human gene symbols, whatever the organism studied; row order is not kept.

Column: ijms-26-04461.nxml-Table_6-Gene_of_Interest
Genes (8): EPAS1, ESR1, ESR2, HIF1A, HPRT1, PELP1, SRC, VEGFA
